Paper: PMC6985247
Gene lists read by software from the paper's tables and supplementary files (Rummagene). Names were converted to human gene symbols, whatever the organism studied; row order is not kept.

Column: 41467_2020_14404_MOESM9_ESM.xlsx-Sheet1-gene
Caption: Supplementary Data 6
Genes (24): ACO2, ADCY4, ANAPC13, ATG7, BTBD9, CEP63, CXCL5, EIF4EBP1, FBN3, HHIPL1, HLA-DPA1, IFNGR2, IKBKE, MAPT, MBOAT7, MCM8, PDXK, PHRF1, RASGRP1, SH2B1, SLC22A3, TMC4, TRAM1, TUFM

Column: 41467_2020_14404_MOESM8_ESM.xlsx-Sheet1-MAPPED_GENE
Caption: enough GWAS-associated lead variants within UTR pG4 regions to detect enrichment (seven variants in **5**)  Supplementary Data 5
Genes (6): COL6A3, HSPB7, JPH2, PCNX3, REEP2, SLC19A1
